Paper: PMC13709597
Source: Rummagene, which extracts columns of genes from supplementary tables. Genes are given as human symbols even where the study used another organism, and not in the table's order.

Column: v1.xml-Table_1-Genes
Genes (6): BCL2 BEX5 CASP3 CASP9 GAPDH TNNT1
